Paper: PMC11394673
Gene lists read by software from the paper's tables and supplementary files (Rummagene). Names were converted to human gene symbols, whatever the organism studied; row order is not kept.

Column: ijms-25-09209.nxml-Table_1-Compound
Genes (8): C6, C4A, C3, C7, C12orf57, C9, C2, C5

Column: ijms-25-09209.nxml-Table_4-Compound
Genes (14): C6, USE1, C5, MAB21L3, C4A, C9, C3, C2, C7, DIO2, UBA7, ACKR2, CENPX, C12orf57
